Paper: PMC2265674
Gene lists read by software from the paper's tables and supplementary files (Rummagene). Names were converted to human gene symbols, whatever the organism studied; row order is not kept.

Column: 1752-0509-2-2.nxml--Symbol
Caption: upregulated in seven publications, and as downregulated in one report. As listed in Table **1**  List of 86 upregulated genes (Meta-UP) derived from literature meta-analysis. Only genes reported at least twice in the 20 publications reviewed were considered. The total numbers of reported upregulated (U) and downregulated (D) genes are provided. Rows in bold indicate protein products that are autoantigens, either reported in the literature or in the SEREX-ovarian datasetH2AFZHIST1H2ACHIST1H2BDHMGB1HPHSPCAIGLL1ITGB8JAG2KLK5KLK8KRT8LCN2LOC389831LUMALMAL2MEIS1MP14MSLNMYCl1PAX8PEA15PRKCBP1PRKCHS100A1SCGB2A1SCNN1ASDC4SIAHBP1SLC7A5SOX9SPON1VEGFCLDN3IGKCKLK10KRT19NMUPTPRFSFNTACSTD2UBE2C
Genes (42): ADAMTS5, ANK3, APOE, ATF3, BARD1, BCL2L1, BMP7, CD24, CD44, CD47, CD9, CKB, CKS1B, CLDN4, CLU, COL5A1, COL9A2, CP, CRABP1, CRABP2, DPM1, EFNA1, ELF3, EPCAM, EYA2, FLT1, FOLR1, FOXJ1, GPX3, HLA-DPB1, IFI6, KLK6, KLK7, KRT18, MUC1, PRAME, PRKCI, PXDN, SLPI, SPINT2, UBR5, WFDC2

Column: 1752-0509-2-2.nxml--Symbol_1
Genes (40): BCAM, CLDN3, H2AC6, H2AZ1, H2BC5, HMGB1, HP, HSP90AA1, IGLL1, ITGB8, JAG2, KLK10, KLK5, KLK8, KRT19, KRT8, LCN2, LOC389831, MAL, MAL2, MEIS1, MSLN, NMU, PAX8, PEA15, PRKCH, PTPRF, PUF60, S100A1, SCGB2A1, SCNN1A, SDC4, SFN, SLC7A5, SOX9, SPON1, TACSTD2, UBE2C, VEGFA, ZMYND8
